Paper: PMC12323568
Source: Rummagene, which extracts columns of genes from supplementary tables. Genes are given as human symbols even where the study used another organism, and not in the table's order.

Column: FSB2-39-e70909-s001.docx-0-Genes
Genes (13): AFP, CHST11, CHSY1, COL1A1, COL1A2, COL3A1, COL5A1, EXTL2, FBF1, GAPDH, HAS2, HAS3, SFRP2
